Paper: PMC10944540
Gene lists read by software from the paper's tables and supplementary files (Rummagene). Names were converted to human gene symbols, whatever the organism studied; row order is not kept.

Column: 41467_2024_46786_MOESM5_ESM.xlsx-Mutations-Unnamed_2
Genes (5): ACE2, CASS4, ENO1, LRG1, NLRP2

Column: 41467_2024_46786_MOESM5_ESM.xlsx-Mutations-Unnamed_5
Genes (6): ACE2, BCR, CASS4, ENO1, LRG1, NLRP2
